Paper: PMC11851519
Source: Rummagene, which extracts columns of genes from supplementary tables. Genes are given as human symbols even where the study used another organism, and not in the table's order.

Column: antioxidants-14-00170.nxml-Table_4-Gene_Names
Genes (9): GIPR, DPRX, ADCY3, PBRM1, FTO, QPCTL, SEC16B, SYMPK, BDNF
